Source: Rummagene, which extracts columns of genes from supplementary tables. Genes are given as human symbols even where the study used another organism, and not in the table's order.

Genes (11): ITGA2B, GGCT, GLS, ATM, FLVCR2, GCG, TSHZ1, GAA, QPCT, PCYT1A, MPG
Column: 41598_2021_86375_MOESM7_ESM.xlsx-Table_S6-Unnamed_19
Caption: of which were observed in a mock selected WT population (Table 1 and Table **S6**)  Supplementary Table S6

Paper: PMC7994910
